Paper: PMC10787821
Source: Rummagene, which extracts columns of genes from supplementary tables. Genes are given as human symbols even where the study used another organism, and not in the table's order.

Column: v319.xml-Table_2-mRNA
Genes (229): GPR63, GNG5, CSF1R, IL36G, EREG, CFL2, RAP2A, GATA6, EGR1, IGF1, SNAP23, IGF1R, GNAQ, GSK3B, LTB, MYH1, LAMC1, GPR101, SMAD5, DNAJC19, RPS6KA5, UBE2V1, CPLX2, ESR1, RNF41, SYT2, CASP8, RAB9B, ENTPD7, SMAD3, NTRK3, NOTCH1, FGF7, PDGFB, FGF11, BACE1, RGS8, IL10, TUBB4A, SLC6A1, GRIN2B, RELA, CCNA2, RCAN1, FASLG, P2RY1, MAP2K4, BMP7, UBE2G1, POLR2K, GNG12, IFNA4, LRP8, MAPK12, HTR1F, VAMP2, SGK1, FZD3, FGF23, APLN, S1PR3, RORA, FOXO1, CAT, CASP6, RAC1, P2RY12, GPR183, NPR3, ERBB3, HMOX1, TGFBR1, RGS4, UBE2W, PTH, SYT3, SNAP25, MMP16, CDKN1A, VIM, IL6R, HCRTR2, HLA-A, CCNG2, AQP11, MYL12A, BAX, CACNG2, COL1A2, SMOX, GRB2, BCL2, VCAN, ADAMTS15, F2, CCN2, TSC1, SCN8A, PDE8B, PTEN, ITGA5, AGTR1, CCND1, CDC42, MRAS, NOTCH2, ACVR1, PNPLA2, PRKAB2, GCH1, GABRB1, IL1A, PKIA, IL6, FGF20, KCNMB1, HDAC8, KCNJ2, COL1A1, PDK4, SYT1, SP1, TNFRSF11B, KCNJ1, MEF2C, KCNJ6, SMAD4, SCN2A, PSMB8, DNAJC14, PIK3CB, BET1L, ORAI2, CRP, FGF16, PAWR, CHP1, FSHB, POLR2D, VEGFA, SNTB2, DUSP1, RASD1, SYT4, GPR55, IL10RB, CXCL12, EDNRA, XCR1, MET, ATF6, CDKN1B, SNCG, ROCK1, CSF1, ADAMTS14, PPP3CA, GABRA6, HGF, S1PR1, RCAN2, PRKAR2A, MAPK14, TNFSF9, BMP5, TAF9B, PPARG, RHOQ, CLCF1, MYC, GNG10, BTC, PAPPA, PTGS2, FGF1, PTPA, TP53, CASP3, ARRB1, ITGB3, MAP3K2, NFE2L2, CYCS, UBE2D1, IFNG, CTNNB1, RGS17, DNAJC13, HIF1AN, DVL3, CXCL10, CD200R1, PDE7A, NTNG1, IL11, VTI1B, NEDD4, SIRT1, NEUROD1, NAPG, CDK5R1, GNAI3, PER2, KRAS, CYSLTR1, PRKG1, PLA2G2F, PDGFA, BIRC7, PDE1A, MAPK7, PDGFD, RASA1, WNT2B, CRKL, SCN2B, CD80, BDNF, NEFM, NAPB, RAP1B, UBE2D2, TGFBR2, RGS1, CCK, HOMER1, OPN5, ADAMTS2, SLC38A1
